Gene lists read by software from the paper's tables and supplementary files (Rummagene). Names were converted to human gene symbols, whatever the organism studied; row order is not kept.

Genes (36): DLK1, CCN2, HGF, CCL5, TNFSF10, EGF, IL22, IL31, CXCL5, IL4, IL13, CXCL12, IL26, IGFBP3, MMP20, VEGFA, TFPI, S100A10, S1PR1, MMP13, FGF20, IL10, FGF8, MMP10, IL1A, ICAM3, IL17C, IL15, TNFAIP6, FGF4, IL27, IFNL2, TMEFF2, FGFBP1, TNFSF14, TIMP4
Column: CNV-31-616.pdf-1-Symbol

Paper: PMC3887600
